Paper: PMC8627034
Source: Rummagene, which extracts columns of genes from supplementary tables. Genes are given as human symbols even where the study used another organism, and not in the table's order.

Column: 13071_2021_5090_MOESM3_ESM.xlsx-Dambe-Unnamed_0
Caption: Prior to undertaking phylogenetic analyses, we assessed alignments for variability and checked codon position **3**  Additional file 3: Table S3. Substitution saturation tests for the third codon position of the 13 PCGs from the Albitarsis Complex mitogenome
Genes (13): MT-ATP6, MT-ATP8, MT-CO1, MT-CO2, MT-CO3, MT-CYB, MT-ND1, MT-ND2, MT-ND3, MT-ND4, MT-ND4L, MT-ND5, MT-ND6
